Gene lists read by software from the paper's tables and supplementary files (Rummagene). Names were converted to human gene symbols, whatever the organism studied; row order is not kept.

Genes (2123): GAB1, UPK3A, PNP, FYB1, TSC22D4, RALGPS2, OSTF1, RBP4, SUPT5H, EIF5B, EIF5A, PTH1R, FARP1, RNF214, RBM10, TNFSF10, OTUD7B, CAPN1, VWA5A, DBN1, HDAC1, DOCK11, SLC31A1, STK38, SLC4A1, RSF1, ABL2, FAM53C, PKD1, SRRM1, CHMP5, ITGA4, HACD3, STAT5B, FHIT, CAPN7, MTMR6, RBMXL1, PGRMC1, TJP3, GSDMD, SAXO6, TNXB, SUB1, EIF3J, FURIN, PFKL, TPR, PLEKHF1, RTKN, MPLKIP, MAP3K21, ESPN, HDGF, PARD3B, FAM107B, LIG1, PTK2, TMEM40, PLXDC2, USP6NL, ALDH1L1, CREBBP, NRBP1, LARP1, XRN2, DNAJC3, C19orf38, ATP7A, LYZ, IRAK3, H1-4, SMO, RAB34, CDHR5, PFKP, NHSL1, SUN2, DERPC, DPYSL2, CDC42BPG, TTR, CRIP2, NPEPPS, CBX3, SSB, SDCBP, SOWAHB, ASAP1, PPP1CA, BOD1L1, EP300, MARCKS, HPX, RAD23B, WWP1, UBE2Z, ANXA2, SRGAP1, CLIC1, CRACDL, PITPNM1, ALDH1A1, PEBP1, PKP3, TMC8, FOXA1, ABCC4, ARHGAP39, PRR15, FMNL1, RHPN1, PIN1, SERPIND1, GRB7, MAPK1, SCAF1, HCLS1, MIA3, MECP2, CDC37L1, PHKB, TP53BP1, HDAC7, RIPK3, TSC1, LMOD2, CTDSP1, CCDC88B, SUDS3, HTT, DMXL1, CMBL, SNAPIN, CAPZA1, UCK1, EPS8, CC2D1A, KCNK13, INPPL1, CBL, KRT20, NF1, CRYBG1, C11orf52, MARVELD3, MYH14, PHLDB2, STK26, ADAM9, CSRP1, SEPTIN2, CPPED1, PICALM, PRCC, RPP30, SMAP2, DAB2, ATXN1, ZYX, RSBN1L, SRPK1, TFPI2, S100A4, HSPB1, SYTL1, TOP2A, BICRAL, CP, NECTIN2, DYNC1H1, PPP1R11, ARHGAP29, RAVER1, SERPINA6, GNPTG, SUGT1, TRAPPC8, MGLL, OGA, FNBP1, PACSIN3, TLE4, EVA1B, SSH1, LIMCH1, RPS19BP1, NOB1, ATG2B, PDIA3, SNTB2, OSBPL8, MACF1, FAM177A1, ATP13A3, EVI2B, TOR1AIP1, PRKAR2A, PRKACA, PGM2L1, HRC, DYNC1LI2, HSPA4L, MOB3A, PLIN3, SNRPD2, FLG, SPRR2E, TMEM139, VRK1, PCF11, GNA11, RHCG, NUMB, RABEP2, PRKCZ, RALBP1, SERPINA5, PRG4, EPS8L1, ARHGAP25, SPN, MYO6, GOLGA4, TNC, NCOA7, DTX4, CFI, BCAS3, FAM117B, TNIP1, PRRC2C, ARHGEF18, VIM, HACE1, ALDOA, CLDN3, SLC5A12, ARHGEF7, AP2M1, PALS1, CDK18, AP1M1, TNK1, BAG3, VCAN, ALPL, LMNB2, DSP, YTHDC1, TNFRSF21, STAT1, CAST, ISLR, SGPP1, KIF13A, ZFYVE19, CHP1, EPN3, AGFG1, MAP3K2, SYAP1, LGALS3BP, STARD10, NHSL2, S100A12, KRT19, SLC12A1, FUBP1, CFL1, CHD4, SLC22A12, TBC1D5, EIF2S2, SIRT6, RNH1, ALDOC, PAPOLA, CLIP1, SEC22B, DUOXA2, NCAPG, AMPH, KHSRP, SH3BP4, CAMK2D, LYSMD2, PROM2, ABL1, LYST, PTPN11, PRKCB, ARHGAP15, TRA2B, CANX, GALNT11, PNN, MIB2, CHGB, ZFAND5, PPP1R13L, PPP1R3D, PPP1R12A, HSPBP1, PRDX1, KTN1, ADAM10, MFGE8, WIPF2, WARS1, EHD4, MASP2, IL1RAP, APOBR, STK24, PCSK9, EMB, IRAG2, VIL1, KPRP, TTYH3, TBC1D24, BCAS1, SLC44A2, PYGO2, SASH1, PSTPIP1, HDLBP, KIAA1671, APOE, RAD23A, CTNNB1, BAG6, PALM3, GGACT, RPA2, SF3A3, PRKCA, APC, GAPVD1, C3, RGS14, RETREG3, SMARCA2, ASRGL1, SF3A1, PRTN3, ARHGEF1, RAPH1, ENPP1, SMIM24, MUC17, SSH3, SRSF10, TFG, G6PD, KHK, ADAMTSL4, PLPP1, TMEM51, DOCK7, CTTN, PLCH2, BROX, RAB10, MISP3, NONO, A1BG, DNAJB6, ACLY, RAPGEF3, RPS3, EHD2, PRKCI, SEPTIN7, AGTRAP, FSTL1, MINK1, VSIG10L, VGF, CRYAB, FERMT3, IMPDH2, CCN5, SERINC3, STK17B, FBXL20, NKAP, VPS50, WBP11, CLIC6, CILK1, PKP1, EDF1, PAICS, EVL, ARF6, EPN1, TACC1, GSS, C1orf52, CCNK, IFT57, ABCF1, NRDC, SEPHS2, KIF21A, RNF31, AKT2, AP1M2, NAGK, SQOR, ATM, RAB8B, STK11, MAP3K8, PPM1A, DSTN, S100A8, TTC1, PGCKA1, KIF1B, SYK, PRKACB, UBA5, PABIR1, CYBB, SEC62, PRAG1, NOP56, ZC3HAV1, ARF4, MSN, AAGAB, ST13, MAPK3, SNTB1, MTMR12, BBOX1, RAB7A, ALS2, PROM1, KRT5, PHKA2, SUFU, PPP1R7, PDLIM2, LRCH4, NQO1, CTSD, CHMP2A, MUC13, MAP4, PPM1H, TOP2B, RWDD2B, ATP8A1, PPA2, MICAL3, WDR77, TBC1D1, SNX18, ADD1, SACK1A, PKP2, MLPH, RBM39, WDR44, CLIC5, AFTPH, DIS3L2, DNPH1, COL4A2, SPR, PPA1, PGM5, PTPN13, C16orf54, S100A16, CYRIB, EIPR1, NCK1, SLK, SH3BP5L, MTM1, HARS1, COL19A1, SUMO1, SULT2B1, GAS7, GCLM, PODXL, LSP1, MYCBP2, RAB5C, MUC1, ZNF316, DOCK5, FN1, SLC6A14, CCNYL1, BORCS6, VPS28, AAK1, SYNJ1, THUMPD1, PRDX3, NUFIP2, TBC1D9B, PTPRC, MFAP1, REPS1, CTDSPL, GSPT1, NPM1, ETF1, DCUN1D1, FKBP15, MAP4K4, S100A14, LYN, STRIP1, MARCKSL1, RRAGC, ARAP1, HNRNPC, CD2AP, APOL1, PTPN12, SHANK2, UBTD1, SYTL3, RALGAPA2, KIF23, SEMA4D, CASK, IRGQ, GAB2, PATJ, TMEM52B, LTBP2, RNF19A, P2RY8, PRKAA2, STOM, DTX3L, HS1BP3, DDI2, FLNB, ILDR1, ANTXR1, IWS1, KNG1, BRD4, LRRC47, SON, PDZD8, RTN3, SP100, GSTP1, SLC12A6, SQSTM1, PRRC2A, PRXL2B, H4C1, PSMD11, FBN1, CCDC69, OGT, SKAP2, HNRNPU, ZZEF1, KHDRBS1, RIF1, SELPLG, RANBP2, PTPN22, AKAP12, ABCB1, SPRR3, HNRNPA1, TJAP1, VDAC1, SERPINA7, FLNC, SSH2, KIF12, SLC2A9, HBA1, BNIPL, CDHR2, EIF5, TRPV5, THOC5, ASPSCR1, TUSC2, MYOF, ARPC2, SLC9A1, IL6ST, LEAP2, MYO1E, DDAH2, SGTA, TCEAL4, MAST4, ATP1A1, SPP1, KLC1, DEK, ARHGAP4, UBXN6, PRAM1, BCLAF1, HSPG2, CEP170B, MARK3, RBPJ, IGFBP7, SORD, GLCCI1, SNAP23, F11R, PACS2, ATRX, HSP90B1, CBR1, PSMD2, KIF5B, ABCB11, MTMR10, R3HDM1, AKR7A2, TAB2, KIFAP3, MAP4K3, WDR33, GC, ZC3H18, STC1, RALY, ARHGDIB, GMIP, VIRMA, PABPC1, MEF2C, IGFBP2, GNB1, CUL4A, GPC1, HAL, MYH10, MAN2A1, PLCL2, GAPDH, CLDN23, TSC2, ERBB2, KIAA1217, AFDN, MPHOSPH8, PRR12, MYO18A, ARAF, BAD, USP7, KRT7, TBC1D10B, LILRB2, CLMB, CAPZB, LTB4R, STXBP5, PPIG, DCAF8, SMIM5, BORCS8, COL6A1, SERPINB1, INTS3, REPS2, OSBPL1A, PAK6, TRAFD1, HLA-C, DYNC1LI1, TF, LCP1, SERPINA1, SLC12A2, ITSN2, ATXN2L, SLC1A1, FPR2, ZBP1, ABHD14B, RFLNB, SH3KBP1, TBC1D22A, KCP, SIPA1, F5, BZW1, SNX15, PGD, PPP1R3G, NCBP1, AP3D1, GPRC5C, RAB3GAP1, NAPRT, ARHGEF16, TMPRSS2, PROC, SMIM1, HSPH1, PLCD1, SPP2, WDR26, S100A13, UBAP1, KRT4, RFX5, EXOC4, EGF, NUCKS1, TRA2A, EEF2, SCRIB, FAM114A2, CPN2, PRPF40A, RSRC2, SERPINF1, BLVRA, TAOK3, F13B, SLC9A3, SLC5A9, SLC17A3, UCHL3, CARHSP1, ZC3H14, ANAPC1, RP2, CCNY, SLC19A3, OPTN, WIPI2, PFN1, NSF, RNF20, STXBP4, PRKD1, MSLN, PALM, PRKAB2, KRT1, C5AR1, MXRA5, TCOF1, TMPO, VWF, EPB41L3, FKBP3, ZFP36, EIF4G1, RPTOR, LMNB1, CYSRT1, GYPA, NHERF1, SMIM22, ANXA1, NSFL1C, HNRNPK, SLC2A5, UBE2E3, CZIB, RPS8, HYOU1, DIDO1, HNRNPD, NEK9, SHKBP1, KIF3B, JOSD1, RAB2A, U2AF2, DHX30, SELENOP, TCIM, TCEAL3, CLASRP, PDE8A, YAP1, CD44, VPS26B, CNBP, TJP1, CYSTM1, CAPG, CHAMP1, NRBF2, F2, KRT18, SLC26A11, DIP2A, MDH1, SLC46A1, LASP1, APOD, BCL9, SRRM2, RRAS2, DDX21, ANAPC4, FLNA, VSIR, CD63, SPARCL1, YWHAZ, RANBP3, CAT, RALGAPB, EFHD2, CDK11A, CCM2, RENBP, TTC9, GOLM1, NAPA, SEPTIN1, SPAG7, SH3RF1, FSTL4, ZNRF2, CCDC6, MEMO1, OSBPL9, ARHGAP9, ARHGAP18, AMBP, SLCO4C1, ZNF787, SDF4, MPDZ, SUSD3, WASL, MAPKBP1, ZNRF1, UGDH, PPIP5K2, CEBPE, CKMT1A, GIGYF2, TPI1, JPT1, FAT4, SH2D3A, IVL, DAPK2, PKD2, APOA5, CUBN, EIF3G, BHMT, MAX, TLR3, WNK1, EPS15L1, CETN2, MYO15B, ARFGEF1, RBBP6, PGM3, PANK2, SLC34A2, SLC4A1AP, ACIN1, PTPN3, UEVLD, LMO7, PTPN14, MYO7B, GLIS3, TAGAP, IDH1, FGD3, CPNE3, TESK2, RAP1GAP, STK10, AMPD3, IMPDH1, SAMD1, HUWE1, IRF3, CDV3, BCL2L12, CCT3, CDH2, PTEN, HBA2, ENPP7, LTBP1, SEPTIN6, PGM2, RCAN1, SLC28A1, PPP1R3E, TMEM192, CKB, CFTR, LNPK, DCAF10, AKNA, CLCN7, PCNP, ZC3H4, TMEM176B, CA1, PA2G4, DENND1C, BRAF, EPRS1, TPD52L2, AFF4, RAB11FIP1, CTTNBP2NL, NDEL1, UBL7, TRIM28, DNAJC5, LCT, EPS8L3, ZFP36L2, RAB17, DYNC1I2, DAG1, CAP1, GNG12, MIOX, BOC, CNP, NDRG3, PLLP, C1RL, DOP1B, RBM17, PCM1, GIT2, MYL6, RNF169, EIF4B, ATP11B, PPM1M, SNX17, PPP1R12C, GRAP2, SDCBP2, ULK3, DENND1A, EFR3A, ADGRG6, NEK1, CRB3, TXN, PPP1R1A, TUBB, ILF2, RHOG, CSNK1G3, MCTP2, AP1S2, PLCB3, SORBS2, MYO1C, SCPEP1, ST6GAL1, PGK1, MYO1F, SERPING1, SAMD4B, CYS1, BCAM, IFI16, CAD, CDC42BPB, GATAD2A, INPP5D, NBEAL2, MAN1A1, AKR1A1, STMN1, ROCK1, DNPEP, BPGM, CMC2, MLEC, BAIAP2L1, CPB2, FCHO2, PPP1CB, LCP2, RAB5B, RAB44, CYTIP, CLINT1, ARHGEF11, RPS6KA1, ARHGAP45, SPRR1B, FGA, PML, SERPINA3, ANK1, ATXN2, FYB2, SACK1F, RAB1B, RASAL3, ACE, SPTBN1, NGFR, RFX1, G3BP1, CBFB, ZFR, RELCH, PIEZO1, CPVL, CEACAM1, STRADB, SIGLEC7, PLEKHA7, TOM1L1, TWF1, TMBIM1, CRYBG2, NMNAT1, C2CD5, ZC3HC1, MYO1A, EIF4G2, PLS3, BIN2, DAP, IGFBP3, SERPINA10, TP53I11, OGFR, SPATA2, PDGFRB, ALDH3A2, UFD1, TMEM230, MYO7A, FBLN1, TOM1, WDR1, CLIC4, ABLIM1, BRD3, NDRG2, PGRMC2, ZFYVE16, CDKN2AIP, OSBPL3, AAAS, TOM1L2, TOMM70, STIM1, PATL1, SLC12A3, LMBRD1, SCAF8, IL32, AHSG, LRP2, SPRR2A, SHTN1, NAA30, PRKD3, PCK1, DENND4A, PAK2, UBR4, BCR, ITIH1, CEP170, AKTIP, CHMP3, HBD, EHBP1L1, DUT, NEMF, GAREM1, SLC15A4, SLC26A6, KCNJ16, SELENOF, ELMO1, ANKS1A, APRT, PCBP2, DPYSL3, SLC5A1, GTPBP1, MAPT, RNF34, STK3, CHUK, EHD1, PIP4P2, SF3B1, PI4KA, BAIAP2, PRKG2, OSBP, PSMA3, ICAM3, ASAH1, TERF2IP, C8G, SEC16A, CDC42EP1, RPS6KA2, THEMIS2, HERC6, RPGRIP1L, SMC3, H1-3, NUP50, AHCTF1, PARD6B, VPS13C, EPB41, MME, IFT43, FAS, WDR55, PAM, SYTL4, N4BP1, MIDEAS, RB1CC1, TMC5, SLC7A8, PDCD4, PIGR, TBC1D17, SOS1, IRF2BPL, ZMYND8, CNNM3, LSM14A, EPS15, MAP2K4, AOC1, NFIC, CRNN, B4GALT1, RECK, ITPKB, ACTN1, MED1, SPNS2, SLC13A3, SEC24B, STBD1, UACA, ENDOU, MS4A10, SRSF11, PDAP1, PLCG2, CGNL1, PROSER2, IGFBP4, SLC36A2, RIN3, GSN, LARP4B, MAST2, TBC1D14, ASS1, SPRED2, CFHR2, KRT2, IGF2R, PHYHIPL, ENPP3, EPS8L2, H1-5, GYS1, EML1, DSG1, CHGA, GTF2F1, UBE2O, A2ML1, SLC4A4, VASP, MVB12A, HDGFL2, MEP1B, C9, S100A9, ARMC9, PDLIM5, SLC49A4, PRRC2B, MYO1D, PHLDB1, RIPOR1, WDR72, ARFGAP3, PTAFR, CLMN, SLC23A1, MYH9, SLC27A2, IST1, PDS5A, TBC1D2, PPP2CB, PDE8B, MYO9B, LRRFIP1, AHNAK, MITD1, TBCC, TMEM17, ACO1, VIPAS39, LIME1, ARPC1B, IL16, TRRAP, MUC21, COPB2, KRT6A, DSG2, ATP6V0A4, ARHGAP35, PLCL1, PTPRO, RABGAP1L, HMOX1, TMX1, LCE3D, LRRK2, HMGB1, IQGAP1, COPS5, SNX12, ABI1, SOWAHC, HSH2D, RASGRP2, RPIA, TRPT1, ARFGAP2, CDYL, BID, CRKL, SH3PXD2B, SHROOM3, INVS, TANC2, SERINC1, NME1-NME2, BTBD7, FAM234B, PI4K2A, LTF, SNX2, CPSF6, SIK3, ARHGDIA, ARHGAP1, SFPQ, SRF, RAB3IP, PARP4, RAB12, MVP, AMPD2, NIBAN2, GSTA1, NRBP2, STK39, SLC26A4, PTPN6, NUP58, SLC6A19, MON1B, CDC42EP4, AHNAK2, PLCD3, FETUB, FOSL2, SHB, GLG1, CERS3, ZDHHC5, ARFIP1, PDCD6IP, CRACR2A, PRKCQ, ATP8B1, VPS37B, AKAP13, LMNA, SCARB1, BNIP2, NADK, SRSF9, KIAA1549, USP15, SERPINC1, IQSEC2, PHETA1, USP8, GRB14, SMTNL2, C8A, C4B, UGP2, SIAE, SBF1, ANKRD13D, RAB4B, ALB, VCP, APP, LBR, MYADM, WBP4, CNOT12, NEDD9, CCAR2, NMI, CSNK1G2, YWHAE, TNS2, NUCLEOLIN, SLC22A5, USP40, HMGCS1, SLC16A2, EDC4, PRDX6, ITIH2, PDLIM1, GIPC1, ZNF687, TRAPPC9, PTGDR2, SLCO2B1, SBSN, TPRN, VPS25, PRKCH, SOS2, CDKN1B, SLC35F2, SRC, CCDC8, IGFBP5, KRT8, BIN1, STAMBP, RIPK1, PPP6R3, DIP2B, C5, HRG, RAB14, PDLIM4, MVB12B, ENO1, PSMD1, BMP6, JPT2, RNF14, ADCY3, LAD1, KLHL22, CLTRN, ANGPTL1, NCBP2, TBC1D23, CAND1, GRK2, SLC34A1, HSP90AA1, DCTN2, RABEP1, ITCH, MATR3, CSTB, RAB3D, SH2D4A, CHMP2B, RRBP1, TEX2, EVA1A, TACC2, TMF1, SHC1, FLG2, PHACTR2, ITGB4, RTN4, FAT1, NEDD4L, SEMG1, UMOD, HNRNPH1, RAC2, DENND6A, ACTB, DLGAP4, CRB2, HBB, SYT7, DLG1, C8B, ANO6, CNN2, GORASP2, UBR1, RILPL2, ARHGAP17, FAM120A, MOV10, RABL6, TRPM7, PKP4, TC2N, TAB3, HYCC2, RERE, KIAA0930, CFH, HNRNPL, VAMP8, EEF1A1, HECW1, ZDHHC1, MAP7D1, FAM168B, PELI2, TAOK1, NUCB1, NDUFA1, KPNA3, MTDH, IL17RA, SEC31A, ABCC2, EEA1, PSMA5, WWTR1, SLTM, SPHK2, HCK, ANK3, CHORDC1, EEIG1, USP5, TMEM63A, ARHGEF2, KLK10, C1orf56, TRAPPC10, APBB1IP, EIF2A, CXCR2, NAMPT, DCDC2, TTN, PKN2, ATG4B, AKR7A3, GBE1, OXR1, LUZP1, KALRN, CHRDL2, DNAJC9, EZR, USP24, NT5C2, CPNE6, MVD, PDS5B, RAB8A, CFL2, MNDA, STX7, TLE3, ISCU, TBC1D10A, TRIM29, NELFA, CFDP1, KLC4, SLC16A4, NUP214, DDX39B, BASP1, TTC7A, CHMP1A, TMEM238, TM7SF3, RAB11B, MYO1G, SLC16A1, HMCN2, ILF3, NCKAP5L, APOA1, PDLIM7, APOA4, SNX1, PPP1R9B, TACC3, CALR, ZC3H13, CAMK1, SPAST, CARMIL1, SLC15A2, GNL1, PRRG4, SLC6A13, EPB41L4A, NPHS2, PNPO, KRT13, SCEL, ZNF185, PPP1R10, HIRIP3, LSR, JUP, TRIM25, BCL9L, LIMD1, RPSA, CST3, YBX3, PTPN7, WDFY3, IRS2, USP4, SEC24C, CYFIP1, VAPA, MAPRE1, CASP10, CCNL1, KIF13B, RAB35, TRAF4, MPZL1, ELANE, SIGLEC9, PLEKHA3, RCN1, MAPK1IP1L, ADISSP, NPC1L1, CHRDL1, C7, SVIL, SLC2A1, LRCH1, BLNK, FGD4, HOMER3, NAP1L4, VPS9D1, HNRNPA3, SLC13A2, AQP7, RBM14, FBP1, CTNNA1, GPRIN2, CASP7, DCPS, DOCK2, WASF2, HSPA4, KMT2B, RBM12, FKBP5, SLC47A1, SLC17A5, KCTD3, MMRN2, CASP3, SLC11A2, TAOK2, LPP, EEF1B2, PARD3, PSEN1, STC2, SNX3, NACA, PKM, C4BPA, C6orf132, MOB3B, SPTY2D1, PI4KB, MARK2, FGB, RAI14, MMP15, FOLH1, PHLDA2, KDM6B, GSK3B, HNRNPH2, LAMTOR1, APOA2, CLU, CPD, CAMKK2, LARP6, ECM1, MAP3K5, PPFIA1, SASH3, PXN, ILKAP, CLUL1, SACK1H, HDAC3, SAMSN1, ENTREP1, RAP1GAP2, IFT74, FNBP4, RHOA, IRF2BP2, DOCK8, MAPKAPK2, INPP5E, YRDC, SRSF7, NEB, SPOCK2, DOK1, SCFD1, MICALL1, LRATD2, MTUS1, PSD4, CRTC2, FLOT1, HNRNPA2B1, HNRNPM, CCDC86, ARHGAP12, NOLC1, PNISR, MAP7, MAP3K3, DBNL, ASAP2, GNG2, CTNND1, APOB, GRIPAP1, MEF2D, TP53BP2, PAK4, RAB13, VAPB, SPPL2B, SRSF2, MFSD6, CRCT1, AKR1C3, BCL2L13, PLEKHA2, DNAJC1, SBDS, SRSF3, AFAP1L2, ENSA, ZRANB2, SKIC2, CYBRD1, SCAMP4, C1R, DYRK2, USP14, PHF3, PLEKHG3, MAPK14, PWP1, PPL, FBXL2, TAF12, KLC3, SPRR1A, PTGES3, GSR, PTTG1, SZRD1, GPI, USP47, C11orf68, ASMTL, SNX29, PLEC, NT5C, BICDL2, RGL2, DENND4C, EIF3C, ARHGAP6, SNRNP200, HID1, GFPT1, ARHGEF12, MICALL2, COBLL1, SCAF11, SVIP, RBM25, DAZAP1, PRKD2, OXSR1, RRM2, PTPRJ, SPAG9, SACK1E, CSF2RB, CYBA, PGM1, UBA1, PLXNC1, PELI1, TRIP10, ARHGAP30, RPS20, PTPN23, SLC22A8, TAGLN2, PBX2, ATP6V1G3, RMDN3, RBM33, ACSS2, PRKAR1A, DIP2C, MAST3, SMARCC2, PPFIBP2, WIPF1, CSNK1G1, GPN1, PKN1, IQGAP2, SERPINB3, DDB2, SLC22A2, EPPK1, CAMK2G, DNM1L, NCCRP1, DEPTOR, SNX27, ORAI2, AIF1L, VPS37D, DST, NRIP2, EVPL, PACSIN2, TALDO1, PCYT2, GBF1, APMAP, BABAM1, ARL13B, RHPN2, CTPS1, TLN1, RPLP2, GNB2, ATP6V0A1, SRRT, GPRC5B, SLC34A3, CLDN2, RIPOR2, MICAL1, HDAC2, MPO, PTK2B, TBC1D15, LST1, PCBP1, HSPA8, UBA6, BICD2, MIIP, HK3, RPS6KA3, TPMT, DOCK10, GIPC2, ARID1A, KLHDC7A, CDK14, NUP160, SLC43A2, DKC1, STK4, TNS1, U2SURP, TWF2, RAB23, DMTN, PEAK3, SND1, PFKFB2, EIF4EBP2, CCDC92, XRCC5, LIMA1, CAMSAP3, BUD13, LATS1, GPRC5A, RCSD1, PYCARD, GIT1, TIMP1, DDC, C1S, WDR20, ADAMTSL3, OCLN, PAK1, NME1, PLAU, RPA1, CPNE8, MAT2B, SFN, STK25, VWA1, POMGNT1, STAT3, MSL1, ERF, AGAP2, FBXO4, CPE, PLEKHO2, AQP2, PRPSAP1, CORO1B, TOMM34, MAP2K2, PDZK1, CNDP2, HOOK3, METTL26, PLPBP, KPNA4, TOMM22, ARHGAP27, CC2D1B, RAB29, PACS1, UBXN2B, PANK4, PDE4D, FCHO1, PRPSAP2, PHRF1, APEH, MTRES1, EML4, RAB43, STXBP6, FES, CGN, GPM6A, SORBS3, YES1, SEPTIN9, CPNE5, SIN3A, ERO1A, CORO1A, MASP1, VCL, FASN, NIPBL, MFSD12, VPS4A, NANS, MAPK13, TKFC, CYYR1, RDX, LEO1, VTN, MTMR3, PGAM1, NPNT, APPL1, SERHL2, ACE2, TTC7B, GAA, DIAPH1, KRT14, ELAVL1, FKBP1A, RBM12B, SLC2A3, UIMC1, LGALSL, P3H1, GPX1, GGA3, THRAP3, TRPC6, PRKCD, FRK, NINL, ASPDH, SH3BP1, PLEKHA6, PABPN1, TMEM9, LMAN2, FLCN, METTL3, H1-2, SPTAN1, PRPS2, NDE1, PRPF3, TCEA1, ECM2, WDTC1, LARP7, GPHN, HERC1, HLA-A, SP2, ARHGEF6, HMGB2, SERBP1, PRKCSH, PHF2, GP1BB, FOXP4, HMGN1, NECTIN1, TGOLN2, PRKAR2B, CHD2, VEPH1, ERICH4, TBC1D4, SNIP1, PHPT1, RANBP1, PTPN21, IQSEC1, FSTL3, HECTD1, ALDOB, CHMP7, KIF3A, STK11IP, SIRT2, FCAR, PPP2R3A, PRH1, PPIA, DCK, OSBPL11, PFKFB3, PRKAB1, CIC, PEX1, SCYL1, ADD3, RAB11FIP5, MAP1S, EEF1D, CSDC2, ANXA6, NCK2, HSPB8, PAXX, CSPP1, IRF2BP1, PLG, WAS, PDYN, AMN, PHACTR4, NDRG1, ADGRG2, NECAP2, HCFC1, ITIH4, ARHGEF37, A2M, FNBP1L, PLEKHA1, C1orf116, LRRFIP2, VAT1, NUMA1, KMT2D, TRIM47, AIF1, PRDX5, MXRA8, KLC2, MISP, CA2, TDRD7, CRK, EIF4H, MAVS, CHMP4B, CDK16, APOH, SLC38A10, MACC1, KCTD12, FLOT2, SMPD3, SYTL2, PCK2, SLAIN2, SRI, SORT1, PLCB2, NF2, NHSL3, TNIK, RNF123, EIF4G3, ARFGEF2, CTDSPL2, PPP1R18, TYMP, MUC20, KIAA1614, SMG7, SH2D3C, C2CD2L, MINDY1, NCOR1, ATF7IP, ARHGEF10L, HNRNPUL1, SMAD5, SLC12A7, TMEM132A, ANKIB1, PPP6R1, SAMHD1, PIP4P1, FRYL, FGG, RNASE1, PCNX4, ARID3A, PSKH1, PAG1, DOK3, LRBA, PIK3CG, NCF2, MANF, KCTD5, CDS1, DPEP1, TSG101, EPHA7, HDAC4, BAIAP2L2, FAM174C, NCOA5, ITGA5, PDZK1IP1, EPB41L1, RASSF5, NUP98, SCYL2, RIC8A, PLD1, SPTB, TOGARAM1, HSP90AB1, TKT, RBM15, RXYLT1, TUBA1B, SLC3A1, HP
Column: mmc5.xlsx-All_Class-Unnamed_32
Caption: Supplementary Data 4

Paper: PMC10165457 (part 3 of 4)
